Paper: PMC8748997
Source: Rummagene, which extracts columns of genes from supplementary tables. Genes are given as human symbols even where the study used another organism, and not in the table's order.

Column: 41419_2021_4487_MOESM11_ESM.xlsx-Sheet1-Supplementary_Table_1_Primer_sequences_of_qPCR
Caption: mRNA was normalized to β-actin. The primer sequences used were listed in Supplementary Table **1**  Supplementary Table 1
Genes (12): CXCR3, CXCR5, IFNAR2, CXCL10, SOCS1, IFNAR1, IFIT3, CXCL13, IFIT2, IRF4, IFIT1, RSAD2
